Paper: PMC10875747
Source: Rummagene, which extracts columns of genes from supplementary tables. Genes are given as human symbols even where the study used another organism, and not in the table's order.

Column: 12916_2024_3292_MOESM1_ESM.pdf-2-S21
Genes (9): RPS27 RPS28 RPS24 RPS26 FAU RPS23 HTR1E RPS25 RPS29
